Source: Rummagene, which extracts columns of genes from supplementary tables. Genes are given as human symbols even where the study used another organism, and not in the table's order.

Genes (451): RAB15 FYB1 AGPAT2 MTHFD1 APOA1 INO80D NECTIN4 COX8A PSAP SRGAP1 GJA1 EMP2 TFAP2C MAPK1 TENM3 ITGB3 COL4A2 LGALS16 GPX2 PDGFRA SPINT2 ZMAT5 APLP2 CGB5 HABP2 FGFR4 FGFR2 NDUFAB1 CITED4 SEPTIN11 MUC15 APOA2 RNF125 MUC4 TNIP3 MSX2 DPPA4 PKIA IFRD1 KLF17 FRZB SLC44A1 UACA MPP1 PXDN TFEB SGTB VENTX LYPD5 WSB1 CYRIA CYP51A1 DSC2 SUCLA2 SLC38A1 SH2D4A MGST2 ENAH APPL1 SOX2 HUS1 PIK3C2A KIT MRGPRX1 RFK UQCC4 KDELR2 MX1 ODC1 RNF115 OIP5 AK4 PCBD1 LGALS2 IL6ST GTF3C4 HELZ PRR9 SLC4A8 BTG1 ZNF600 PHACTR2 NIP7 ERRFI1 NATD1 ST3GAL1 DENND2C COL4A1 APOE CGA MTUS1 CSNK1A1 ALAS1 MYO6 PDPN RCN2 SOX17 GSTO1 CYP19A1 INPP5D CCNE1 KRT19 SIN3B KIAA1217 OTUD1 ERVFRD-1 RAB3B UTF1 HSP90B1 SLK ZNF292 CPN1 GATA2 PHLDB3 DNAJB11 PPM1B FKBP11 NID1 ADD3 AMOTL1 FOXO6 SLC7A7 RALBP1 PRCP SLC2A1 MCU PPARD CSF3R FHDC1 ACO1 PNPT1 DDOST SLC40A1 FBRS ANPEP MFN1 PPP1CB PRTG CDH2 LGALS1 ERC1 FERMT2 TMBIM6 ID3 GCM1 COL6A1 CA2 DLG5 PHKG2 PSRC1 CRIPTO SPTSSA NODAL NR2F2 GPR161 TET2 NUFIP2 ARL8B HESX1 PRR5 CD109 RAB11A TBCD GPC3 ST8SIA4 RCN1 PDHA1 EMC8 CCR7 LYPD3 FLNA MARCKS RBPMS2 UPP1 FXYD5 CKB BAMBI PIM2 ATP5F1C RABGGTB DUSP5 CHI3L2 ARID3A PAPOLA CDH11 TMPO AIF1L ERBB3 RNF103 PLD3 CD99 SYT13 P4HA1 DAG1 DOCK6 DCPH1 SUCLG1 FOXA2 C14orf119 CDKN1C DLX3 PPFIA1 ATP1B1 SMARCA2 CDC5L VASP GOLGA7 GNA12 NCOA3 MED13L BHLHE40 BMP6 CLPTM1 CYP11A1 PLIN2 IGF1 SKP2 PGM1 RNASE1 DPP4 ZNF706 ANXA3 WARS1 XPR1 SURF4 MAD2L2 CPSF4 SH3RF1 CACHD1 FILIP1 ITIH5 GRAMD2B HK2 ERVW-1 CRYZ CTSB IL6R PTGR1 SQLE RSPO3 TMEM154 RAB11FIP1 IFITM1 CAMK2D ZFAND2A USP10 KIF21A HMGN3 MAP4 TPM2 S100A10 DPPA5 LRRFIP1 HMOX1 OCLN ARF4 ZNF121 CDHR1 GADD45G TEAD3 UBE2H BRCA1 CBLB SGK1 ZCCHC8 ALDH1A1 LAMB1 ANKRD1 PHLDB2 TMED9 PPIB SERPINE2 ATP11C DLAT MYL4 CEP85 TMED10 CLN8 NID2 MXD1 LAMA1 MSMO1 KRT23 OVOL1 KATNBL1 CDC42EP1 NONO SP8 NUCB1 NET1 SEMA7A TMX1 PLOD1 VCL BAK1 PARD6B CHST2 PALLD SDHD SDC1 H3-3B GSE1 LPCAT3 TMBIM1 ALDH2 SLC7A2 TXNDC12 IFITM3 GATA4 UGCG ANKS1A TCOF1 PODXL HNF1B BAG4 PRKCH SUSD2 PITPNM2 PLA2G15 MED12L PITX2 KIFAP3 EXT1 SLC2A3 HLCS PGF SLC7A8 PAPSS1 FIP1L1 CEBPA CADM1 SLC20A2 SLC39A7 ZNF750 TINAGL1 PRDM14 AHNAK ATF3 RBM14 ACTG1 EIF2B2 GRHL1 FHIP1B GNA13 CALM3 SCGB3A2 JUP SLC23A2 TIPRL CTSL HEXIM1 B2M ANXA1 BZW2 MYDGF CNN3 CALU PDLIM2 B4GALT4 POU5F1 FRMD4A IDH1 FLRT3 MT1X MPC1 S100A6 MTRFR KCNJ13 PCYOX1 S1PR2 DLGAP4 ROBO1 HMGCR LEFTY2 NQO1 PLK1 CBFA2T2 TRIM2 CCKBR ACSL3 CDC42EP4 APOC1 SPINT1 ZSCAN10 SPARC COL18A1 FGA ERVV-2 LARP7 FNDC3B CTNNB1 MT1G VDAC1 UGDH FRMD6 GALNT7 LYN CTSF FSCN1 MYO9A CENPE ENO2 BMP2 SRM COBLL1 YWHAZ TCF7L2 TBCA CANX TLE3 LBH SERPINH1 SLCO2A1 RGS5 VCAN DLX5 RRAGC ZNF462 GOLIM4 ARHGAP24 NUCB2 STARD7 USB1 CTSE EIF4G2 FN1 HOPX PPM1N SP6 FTL PPP1R14A SLC6A19 KHDC3L NDOR1 HS2ST1 YTHDF2 VAPA PLTP TPST2 LAMC1 MAFF ERVV-1 RASSF8 DMTN MDK LAP3 LBR TMEM123 TRIM71 P3H1 EPB41L3
Column: supp_gr.276665.122_Supplemental_Table_S2.xls-lineage_mk_detail_tsv-Marker_genes_for_each_lineage
Caption: Supplemental Material

Genes (1540): ST3GAL4 CFLAR HLCS LRP2 MT1G TPT1 MICAL3 PTMA ARL8B ENC1 PLXND1 PLEKHA4 SLC39A14 DAB2 RPS29 STAT3 NUCB1 RPL18 CNN3 UBE2B EGLN3 ARL5B SEPTIN10 AMOTL1 CAAP1 DLGAP4 S100A6 RPL23 ZYX EXT1 CHD2 KIAA0232 MAZ LMAN1 AFDN PLOD1 NODAL ADM PRDX2 PIK3C2A PXDN ITPK1 CDC5L RPUSD1 SLC2A3 TMED5 RAPGEF2 TRIM33 GINS3 ACSL4 SLC38A1 TOMM20 MED12L MRS2 PPIB VDAC1 RNF103 ATP5F1A TXLNG CENPV HDGFL2 CAP1 OSBPL11 RBM15 DNAJC3 PIK3CB RNASE1 KLHL18 TMEM88 EPHB4 HSD3B1 HMGCR FOS CCDC28A ORC1 TOR1AIP2 KLF6 TANC2 CRIPTO GPRC5B PRDM11 RAB11A ARPP19 SLC35F6 NECTIN4 CTSF PDLIM1 DHX29 DNAJC15 MUC4 CRTAP DLC1 ASPM TSPAN15 LYPD3 LGMN ZCCHC8 MX1 UNC45A GON7 CEBPZ CEMIP2 MYBL2 CD24 JAM3 LTBP4 ZNF706 SUCO ETV4 PALLD FILIP1 TMEM38B PDIA6 CARMIL1 YTHDF2 ANXA5 REST CD63 ADAR PKP2 ALAS1 HAP1 CBL INO80D SGK1 KIF1C C12orf75 NID2 GCNT2 PLEKHF1 SAP30BP RNF115 RPL31 TPR DNMT3L ZNF292 FXYD4 FADS2 MSH6 NDOR1 PGCKA1 RPS3 BRDT RB1CC1 CLINT1 ATG9A HSD17B1 DOLPP1 MLXIP PEAK1 SEMA4D SELENOF ATP11A S100A16 POLRMT AIF1L CCNE1 RNF111 EIF2B2 BMP2 DDX47 SUGT1 SP8 BMP6 SLC3A2 ZBTB20 TMEM154 TMEM106C MCU TRMT61A MTRFR CLIC3 TXN HM13 ATF3 NDUFAF4 IL1R1 NAV1 SLC35D1 SP6 NDUFB6 ARID3A VENTX CCNG1 PCBD1 YTHDF1 DPP4 SEC11A GSTO1 HMGCS1 HABP2 DCTPP1 CISD1 ABCB8 PHLDB2 MYO10 KDM5B FBXO32 NDFIP1 SOX15 ATP13A3 NAT9 UBE2S MXRA8 APOA1 MGAT1 ERVV-1 TUBB3 ATP2A2 TPX2 CRK ZC3HAV1 ZFAND2A VEGFA SBSPON RAB8B PRCP AKAP12 GABBR1 CLTC CDR2L DHX37 TSPAN14 HUS1 PSMD2 SRM ODC1 MUL1 HNF4A NF2 CYP2S1 ERVV-2 STARD10 ZSCAN10 RAB2A DPYSL3 FRZB XPR1 CITED4 WIPI2 SCGB3A2 FERMT2 USB1 JADE2 KRT23 SPCS3 SLCO4A1 BZW2 GPX2 ANXA3 SEC24A DRAM2 SACK1D CDC27 VCL SACK1H EMC4 SLC13A4 TPM3 ESRRG PEBP1 ARF6 XPO1 KCNJ13 KLF9 TMBIM6 NEFL VAV2 BRI3 CERS2 AK4 SERPINE2 BNIP2 RPS19 KHDC3L OGT TMEM33 SPNS1 PRDX4 RBPMS2 LRRC59 SAP130 HS2ST1 TCEAL9 RPF2 ALKBH7 SH3RF1 CEACAM6 PTK2B ZFR TPM2 CGB5 HSPA2 SKP2 TOMM5 NRDC RAB3IP JUND NUDCD2 ADPGK UBE3A HPGD MGST2 SQLE TMEM109 COPB1 CPZ TBX3 ALPL ERBB3 RPL29 IMPDH1 STS LGR4 TOR3A TMEM50A NONO LARP7 DIAPH1 TIPRL PRSS23 GATA2 GNA11 RNF4 ZNF296 JUP DNMBP AMD1 SUSD2 TBC1D23 EMC10 ANKS1A YY1AP1 GTF3C4 IFITM1 SNX2 MRPL33 TRIB1 ECHDC1 IL32 ATP1B1 SOCS3 COBL TMUB1 KIFAP3 CALR TRAM1 FBRS AZIN1 SLC7A6 ABHD16A NCBP2 SIPA1L2 MRPL32 RRAGC CTR9 PHACTR2 IGSF3 CRYZ STOM CA2 DYSF MAP2K4 CLTB CDK6 SEMA7A RHOG RNF213 AFG3L2 ARHGAP24 GATA4 KANK1 CFL2 RPS15 NIP7 SOD2 DDX59 WSB1 SLC25A16 WWC2 RIPOR2 SLC39A10 APLP2 LAMB1 CD46 SMARCA2 DLAT FOXA2 TIPARP NID1 RPL41 CTSE PTPN11 CSRNP2 BIN1 MUC15 DSG2 TBCD UGDH RAB1A SALL1 SND1 DVL3 FGFR1 CTSA PRRC2C APPL1 CALD1 TM9SF2 COPA RPL27A SLC44A1 GGH GMFB RAP1A EMP2 SRPRB VASP ASPH SGTB PLIN2 HERPUD1 DDX42 AP5B1 NBAS PODXL RPN2 RPL22L1 MXD1 AK2 NFKB2 UBE2D3 PAGE4 NEU1 SOX4 LCP1 TET2 NQO1 TUBA1C ARF4 RPS11 KIAA1217 PPM1N BIN2 BPNT2 HIC2 TACC3 NDUFB9 ACTR2 KANSL1 PNPT1 HJURP ZNF600 CTSB DPPA4 IL6 SERPINB9 MAD2L1 RFC4 CD59 WDR55 CARD19 FGFR2 PLTP ADAMTS1 ZNF655 ZNF121 SDAD1 RGL2 AHNAK OSTC NHERF1 IMPA1 F2RL1 SLK CTSZ SPTBN1 CXADR CTH DNAJB9 COX8A SLC39A7 EIF2AK1 TINAGL1 UFC1 ANPEP FOSB DIDO1 DENND4C NCAPD2 EIF4G2 GABARAPL2 INSIG1 LPCAT3 YBX1 FLNA NCBP3 MICALL1 GAB2 DPP3 GRAMD2B HOOK3 ADAM10 PRXL2A CBFA2T2 C21orf91 CBLB PDCD6IP EMC8 RAB11FIP1 ABI1 SEL1L MIER3 S100A10 FKBP11 PLA2G15 BASP1 SLC43A2 HAPSTR1 RPS4X NDUFC2 TGFBR3 ADD1 TNFRSF21 COPS4 PLD3 SLC60A2 MAD2L2 NAA16 TINCR CLPX PAIP2B CD109 RHOC ALG2 MMS19 ANKRD1 SEPTIN11 PANK3 GAPDH FBL DPPA3 RDX PPARGC1B YIPF5 DOCK9 FCGBP NDUFS7 ZNF552 SSR2 BCAP31 HELZ PRKAB2 UPP1 GLRX5 PPP6R3 KPNA3 GNAI3 COL18A1 CDC50A ATG3 GSKIP SNX27 MRPL15 EXTL3 RPL24 C14orf119 CLDN3 CPN1 MYH9 DUSP5 LRRC58 DMTN ANP32E MYDGF CEBPA SOAT2 DERL1 HMMR G2E3 PIH1D1 MTPN RPLP1 RHOU MFHAS1 GATA3 KDELR1 CMTM7 SGPP1 PDHB HDGF PEMT S1PR2 GNA12 ORC6 AMPD2 MTDH AVPI1 RMDN3 CHI3L2 SMG1 GFPT1 COPB2 GOLGA7 ITGB4 TRPM7 SENP5 METTL9 KRT8 RPL37A ALDH1A1 WARS1 IFT172 MRPL12 PRTG CGN LEFTY2 OCLN FOXO6 MYL4 TRIM71 ZMAT5 PERP RBBP6 FIP1L1 RPL5 NECTIN2 TFG ASCC3 RPL35A GABARAPL1 FGD4 LMO4 GJA1 DEGS1 SWI5 CHST2 EBP FYB1 STX3 SGCB PPFIA1 RDH11 USP7 MRPS23 PITX2 RPL39 PLEC ZFAT NEFH FRMD4A HBP1 BAZ1B ATP5MK GGA2 FAM177A1 ACTG1 NDUFS3 P4HB FXR1 MTCL1 PAPSS1 NCOA3 CST3 DENND2C FAM32A CYCS PDGFRA IL6ST URB1 TNRC6A PHKG2 SDC1 CLN8 SETD2 NDUFAB1 CDH11 GREM2 AQP3 CPSF4 PID1 DNAJB11 TENM3 NOP16 S100A13 RPS2 HCFC1 TMBIM1 ITGA6 SH3BP4 DDX39A ANXA4 CSF3R BAZ1A GPR161 CCNT2 ABTB2 TMEM141 N4BP2 PPME1 SLC2A1 LARGE2 CDH8 KRT18 SLC27A2 UBE2C GNA13 COG6 TMPO DCP1A ANP32B RNF38 TLE3 RPL38 ENO2 DCPH1 FOXH1 SOX17 ACADM CLPTM1 PELI2 SMPDL3A RICTOR ANKRD39 SERINC5 ATP6V1A ATP5F1E ERVFRD-1 ZNF277 PTPRJ BABAM1 TFAP2A TMEM70 YARS1 RBM47 SOCS4 YAP1 XIAP PPP1R15B PITX1 GPC3 S100A14 VBP1 HEXB TM2D2 B3GNT5 API5 DDX10 TEAD1 BHLHE40 SRGAP1 HSP90B1 PPP6C PSMB4 SAT1 EWSR1 TMTC4 MAGT1 CYP11A1 SOX13 SLC31A1 MRGPRX1 TEAD4 ATP11C TMEM14A PTGES CD81 MSX2 RAB5A RABGGTB ATP5F1D PMAIP1 TMED10 CYP51A1 SPRED2 AEN RAB3B ZYG11A CCAR1 IFRD1 RPS27 PLPP3 CTNNB1 BRCA1 DCAF12 BUB1B TBL1XR1 TOMM70 BUB1 TUBB2B BAK1 RNF125 JUN CDH2 RPS16 COL4A2 KRT19 FAF1 MRPL52 RPL11 TGFBR2 CD9 NFIL3 RPLP0 PSAP SCAF11 WDR83OS LRRFIP1 LDLR GREB1L DCTN5 CREB3L3 MANF MAGED2 CLDND1 PGM1 ZCCHC10 CCNB1IP1 MFAP3L PGRMC2 PRRC2B P4HA1 RPS13 COL4A1 BEX3 EIF4EBP1 LYPD5 GPT2 SURF4 CCNDBP1 MYO6 MARS2 TACC1 RCN1 MYO5A NDUFB4 CENPA RIN3 ID3 KIF21A LAMA1 VCP CREB3L2 RRP1 SIN3B SH3BGRL2 SNRPE SLC4A8 TLN2 SPAG5 BPGM CTSC RPS17 FGA PPP2R5A ANKRD10 TMCO1 KIF23 ANXA2 FOXP1 MAP4 PDS5A RACK1 SNX5 CREBZF RYBP SHCBP1 CDKN1C PRR13 PTGR1 RAB14 CADM1 PKIA BAIAP2L1 EXPH5 GATA6 ACAT2 TDRP RPL37 RNF11 HK1 RRP12 NENF NATD1 DENND2B TEAD3 TMEM208 ERP44 WASF3 PLEKHA5 SLC12A2 OTUD1 ADD3 TRPV2 PCLAF TGIF2 IL6R ASAP1 SPRY2 KBTBD2 HGS CKB TRAK2 ERC1 CD55 P3H1 FBXO11 NR2F6 GAR1 TIMM23 GPS1 TMEM123 SVBP RPL32 CTSV TOMM40 KATNBL1 SKIL TMEM135 DDIT3 REPS1 DPPA5 UTF1 GCLM TNFAIP3 GSE1 DAP3 TMED9 NLRP7 AGGF1 DYNLT3 NEK2 BSG FAM151A NABP1 PKN2 SSR1 JMJD6 CRB3 SERPINB1 RPL23A HNF1B IER2 TPM4 CALU LAMP2 TNS3 TPI1 APOE GPR78 SLC19A2 HNRNPF TMED2 RPL9 ZNF451 CRYBG2 TNIP3 SLC20A2 PDIA3 GCM1 RPS12 TMSB4X RHBDD3 HSPB8 TCF7L2 PPP1CC PRDX3 RPL19 FXYD5 N4BP3 HSPA5 CALM3 ZBTB10 SMAD7 GSK3B SSR3 PPM1G IER3 FTL SH2D4A PIM2 ALDH2 ZNHIT1 PPP2R5D PSEN1 CD99 GRINA SLC35E4 PFKL EIF2AK4 PIM3 PLK1 CCKBR STT3A UBC VCAN PDGFA SUCLA2 RALBP1 ANO6 CDC25A AFF4 RP2 CCNF ABHD12B NUDCD3 RAB15 HDAC5 TXNDC12 SELENOT TENT5A LGALS1 PSMA1 ERVW-1 UBALD2 ASRGL1 RPL36 FAM193B CD164 RAB31 TMEM59 CRY1 TFRC UBASH3B WDR26 RPS23 CEP85 ATP2B1 SLC38A2 DSC2 DST FGFR4 ATXN10 PAPOLA ATP6V0B PPP1R14A B2M CD320 NUP35 SC5D NRP1 HMGB2 CDK16 CDK2 FNBP1L UMPS POLR2I HOPX CLCN3 MIDN NEDD4L LPP GRHL3 DAZAP2 EPCAM PPP1CB SLC37A3 STRA6 HAPLN1 GRHL2 LGALS16 SEC23A RPL26 APOC1 RPS24 ANXA1 CALCOCO2 RPS25 VGLL1 FRMD6 ZDHHC9 MLEC VMP1 KIF20B PTN SEPTIN9 RPLP2 ZNF462 TMX1 PRPF8 PPARD PCYOX1 EFNA1 TRMT112 HNRNPA1 RPL13A HSPA9 LMAN2 UTP23 SLC40A1 RBM19 GALNT7 ZNF750 PLEKHB2 TACC2 DLX5 RPL12 MOB3B SLC30A1 HSPB1 KLF4 PSMD14 RAP1B PGAP6 RAB11FIP4 CDCA2 ATG2A FUCA2 COTL1 WDR1 PRR9 COLGALT1 ATXN2 MINDY2 RSPO3 FOXM1 NDRG2 HMOX1 ST3GAL1 KHSRP VPS35 SLC7A7 FBXO17 ABCG2 MEST KDM2B CCDC47 GOLM1 STRN3 INPP5D PVR CTSL RTN4 ERRFI1 TLN1 OTX2 RGS5 UACA FAM76A ST8SIA4 CLDN4 FN1 UBR4 MPP1 TFAP2C PITPNM2 IQGAP3 ABHD5 PDLIM2 CBR4 TNNC1 CAMK2D PPM1B RPS6KA1 SETD3 DUSP1 RBM14 CSNK1A1 LIFR DEPTOR USP34 QSOX1 MT1X SNX6 IGF1 ATP8B2 TUBB4A HSP90AA1 USP10 BICD1 PRPF6 PPP1R13L RPL13 UBA52 CYRIA UGCG CHD1L ZDHHC20 PGC MPZL1 SLC1A5 PCMT1 BAG4 H2AZ1 PLA2G12A EMC3 UBE2H TYRO3 DHCR24 SEMA6A MFN1 KCTD20 LAMTOR5 RNF24 LARP6 RPS4Y1 KMT2D B4GALT4 RBM4 TBC1D12 UBE2J1 TMEM41B TXNRD1 PPFIBP2 TFEB UBE2T MYBBP1A NOCT FBXO28 GOLGA1 FZR1 NCKAP1 PDIA4 RACGAP1 APOA2 IDH1 PTTG1IP MAFG CDHR1 MRPS5 ATF1 UNC5B SEC31A PMM2 SPINT1 BTG1 ATP5F1C PSME4 ATP2B4 RPL34 BZW1 ETFA UPF3B KIT SRP9 UBR5 MORF4L2 EMC9 MGAT4A MGST1 LYN FZD7 ITSN1 LAMC1 SPARC EIF2S3 MDN1 MCUR1 ATG9B NUCB2 DBI DAG1 ROBO1 SERPINH1 LYPLA1 PROM1 INTS7 VSIG10 ITIH5 ECI1 HLA-C RPL7A MTOR SPATA13 SPINT2 SLMAP PRKCH CCR7 LAPTM4A MMP14 TPST2 GNPNAT1 KIZ CDS1 COL6A1 MTHFD1 DOCK6 ALG5 HINT1 HMG20B CAPZA2 FAM107B WDR74 RPS8 NFE2L3 RPL14 CYB561 ISOC2 AKAP1 RPS21 PLXNA2 FLRT3 AGPAT2 ENAH GADD45G NUFIP2 GABARAP DLG5 FANCA N4BP2L2 SUCLG1 LGALS2 MIEF1 SERPINB6 CYB5B UQCRC2 MRI1 SPIN1 RPL35 RASAL2 ATP5F1B PPT1 FSCN1 IARS1 RBMX NUDT21 SEPHS2 NFKBIA POU5F1 PARD6B FURIN SLC26A6 TENT5B RCN2 VAPA ATAD1 SOD1 WLS FABP3 LRRC8D FST SHPK PDPN MRPS14 CANX MACIR WASL CSF2RA MRPS7 GRHL1 DLL3 ACSL3 ACKR2 IER3IP1 PDCD11 PRSS8 FUS NAA50 NOC3L RASSF8 SDHB H3-3B GTF2B SAMHD1 PTAR1 SHTN1 CACHD1 HEXIM1 PHLDB3 DLGAP5 COBLL1 NCOA4 CLK1 KIF11 CNIH1 RPL30 B4GALT5 IMPDH2 CDC42EP1 MPC1 ECHS1 BIRC5 TMEM248 DDX6 EMC7 TRIM2 CDCA8 YWHAZ NR2F2 RBM7 ID2 ENY2 GPR107 RAD21 FAM110A RPL22 LAP3 RHOBTB1 UQCC4 TRAPPC8 ITM2C B3GNT7 OSBPL9 LIMK2 CNIH4 AEBP2 MSMO1 ITGB5 PRR5 MAPK1 TOP1 ITGB3 PGRMC1 CPEB4 CHP1 LTBP1 ACO1 RPS20 NCLN MRPL41 EPB41L2 MTUS1 FHIP1B SDHD SERINC3 RASGRP2 NFE2L2 ZC2HC1C CENPE STARD7 ERP29 SNRNP200 RFK KRAS BLOC1S6 BAMBI ZC3H4 TBCA SEC61A1 SLC25A44 MYO9A SELENOS OIP5 MYOF NET1 ADAM9 PHLDA2 DLX3 CGA PPP1R12B BOLA3 DNAJC5 FRAS1 SLC35B4 LBH PRDM14 HK2 KLHL8 HADH FNDC3B PYGB LBR UBE2J2 EPB41L3 MARCKS ATP1A1 BMS1 PSRC1 ARCN1 RRBP1 MACF1 CDC42EP4 SPTLC2 MAFF RBM38 SMC4 KLF17 MAP3K8 EDF1 GYPC KDELR2 STT3B SACS SLCO2A1 CYP19A1 SAMD8 SOX2 SYT13 REV3L SLC23A2 KHDC1L GOLIM4 SLC7A2 TCOF1 AMOT TAGLN2 PQBP1 H2AX TIMM10 B4GALT1 IFITM3 HYOU1 MGST3 WDR62 HMGN3 EED LAPTM4B MDM2 PGF ADAM19 AKAP9 ATP6V1C2 SLC6A19 LIN28A CS SPTSSA SALL4 CALM1 CAPN2 SLC7A8 CAMSAP2 RPS15A PTDSS1 MDK RBMS1 TCEA1 GMPPB DDOST PLEKHJ1 ID1 UQCC3 CDK1 PDHA1 PDXK CIB1 ZFHX3 MERTK HESX1 OVOL1 BTBD10 MGME1 RPL8 GTF3A FHDC1 YIF1B OVOL2 MED13L SYNE2 LIMD1 CAV1
Column: supp_gr.276665.122_Supplemental_Table_S2.xls-lineage_comparison_out_tsv-DEGs_amongst_epiblast_EPI_primitive_endoderm_PE_mural_and_polar_cells_using_the_roc_test
Caption: Supplemental Material

Genes (274): PRSS8 AQP3 SUSD2 CAST RGS5 GATA2 SFRP1 NR2F2 JADE2 ANXA8L1 REEP6 IL17RE PNPLA3 SRSF12 OPN3 NLRP12 GALNT18 FERMT2 BMP2 SLC75A1 TACSTD2 CST3 XAB2 IL32 ADGRA1 SLC19A3 MT1X TBC1D2B SMLR1 ADGRL2 ALDH7A1 MOB3A B2M APOC1 LBH CCKBR GMPR2 FN1 FOXA2 BPNT2 HAPLN1 PDPN MMP14 FCHO2 PITX1 P4HA1 FRZB COL5A1 SLCO2A1 OTUD1 SPRY2 OTX2 FAM151A KLHL8 ITIH5 RSPO3 ACKR2 LIMCH1 ZC3HAV1 DLG2 MGST2 FRY CA12 FOXP1 DSC2 CDH11 TBC1D4 HESX1 SOX17 CHIA PRIM1 MAPK8IP2 ABCG2 PTPRJ IGF2BP3 PDGFRA HNF4A MYL4 ARHGDIB CEACAM6 PLEKHA4 ABHD12B SEC23A FHIP1B CAMP WLS NID2 LEMD3 TMEM106C KLHL23 OSMR CENPA CHRAC1 BCL2L15 TRIM2 KRT8 NR5A2 LRP2 KIF16B NDRG2 IFT172 DMTN DSC3 FGG JUN HNF1B TUBB2B SOX9 RTP1 SLC44A1 MPZL1 SOAT2 BICC1 RRAD TBC1D22A FUT8 APOE ISOC2 PPP1R14A NF1 KHDC1L PDGFA PXDN SRGAP1 PLPP1 CRIPTO ATP8B2 CHST9 PELI2 RNASE1 CEP290 KANK4 KRT18 TNIP3 MYO18B MX1 ATP7B CALB1 SLC7A2 CPN1 BCAM BMP6 ACOT11 LARP6 MOAP1 DHTKD1 BAK1 PLLP CDH2 LNX1 POU5F1 SERPINH1 TENM3 PLS1 B4GALNT2 FGB SLC4A8 NEFL DEPDC7 EFR3B CACHD1 MACROH2A2 PLEKHA6 ZNF280B ALDH1A1 ITGAM SPARC RAB15 CLDN4 NPC1L1 CCDC62 HLA-F NT5E ABCA1 PHLDA1 CD109 LARP7 LAMA4 DEPTOR BCL3 COL18A1 FOXH1 SERTAD1 DPP4 CELA3A SLC35E4 WARS1 KCTD13 COL4A1 PTCD2 GRHL2 OVOL2 SLC12A2 TCF7L1 HERPUD2 ROBO1 ENO2 DOCK9 PTK2B CASP6 UACA UBASH3B TEX30 TPST2 PPME1 MARCKS SNX8 VCAN AK4 CREB3L3 ADAM15 PDZRN3 ODC1 APOA1 EPHA1 COL4A2 GPX2 RBPMS2 SH3YL1 NRIP3 DLGAP3 FLRT3 CTSE IRX2 ALDH2 STRA6 IGF1 BAMBI DDX19B IL6R PTN SLC38A1 TCEA1 ITGB3 PITX2 ANKRD55 CFLAR DENND2C CA4 DAB2 HABP2 GATA4 SYNE2 RHOU SYT13 FGFR1 LGALS1 COL26A1 DOCK7 ZBTB20 PTH1R HIC2 FBXO6 SMPDL3A ZNF608 SERPINE2 KIT ZCCHC24 SACK1B SUSD3 RAB3B CELA3B PCLAF CNTN6 EGR1 KRT19 LGALS2 ASPH CTTNBP2 CLDN3 CTNND1 STEAP3 PODXL FGA
Column: supp_gr.276665.122_Supplemental_Table_S2.xls-C_TE_vs_C_ICM_DEG_tsv-DEGs_between_control_inner_cell_mass_ICM_and_trophectoderm_TE_using_MAST_test
Caption: Supplemental Material

Genes (608): IFT52 NATD1 MBD1 ABHD5 RNF103 NAT9 H3-3B TDRP GALNT10 HELLS SLC49A4 CGN ARHGAP24 PLA2G15 FURIN UBE2B SGCB TENT5A CDC42EP1 DLG5 KLHL23 ERVV-1 C9orf85 PCTP NENF PSMD3 ZNF296 BHLHE40 USP33 CTNNB1 ATP13A2 RAB1A ZNF202 HMGB2 NUP50 CDCA5 OLFML1 MTMR10 HMOX1 HBP1 DAPK1 ZFAT AHNAK COBLL1 ZFP82 MTUS1 ACADVL GPR78 FZD5 RNF125 CYP11A1 PFKFB4 SPCS3 CLCN3 TREML2 CCND3 PKP2 LCP1 CSF3R PSMD11 AFF1 TMTC4 GSKIP PAIP2B TRPV3 MAPK8 ZNF692 BAG5 SMAGP ZFAND2A GGA2 PCSK7 RHOBTB1 SMC5 BZW2 BASP1 LGALS16 ZBTB10 LAPTM4A EIF3G RNF11 GATA2 JCAD ZNF468 GNE WSB1 TIMM22 MBOAT2 FAM110A TNFAIP3 CBL ARHGAP19 HDAC5 GRAMD2A CREB3L2 ATP5ME TRAPPC6A AXIN2 YWHAZ LYPD5 SAMTOR PIBF1 ZDHHC20 GJA5 NET1 SMAD7 ADK MYCT1 CEBPD MSX2 LRP2 SLC3A2 SLC15A2 PPM1B SLC25A16 AIF1L WWC2 CISD1 SLC7A8 TGFBR2 PIK3CB MYCN MROH6 CELF2 DCBLD2 GCM1 ZNF428 MAP3K4 IFRD1 TRIB1 ANXA1 FIP1L1 BRIX1 SLC45A4 S100A14 PDLIM2 HEXIM1 C1orf35 TREM1 SDHAF3 FBRS C14orf119 FDX1 PLAC8 SDF4 CACNB2 JMJD1C AVPI1 TMEM160 CPSF4 BRPF1 FST RNF111 TXNL1 TGFB1 SPINT1 ZNF574 SNAP29 TYRO3 CXADR MEX3A ATG2B CEBPB CLOCK CCDC141 GCSH RAB39A GLTP PIAS2 RNF43 ZCCHC2 CEBPG EPB41L3 SMIM13 GREM2 LRRFIP1 ZC3H11A RAB11FIP1 TASOR GRAMD2B SLC29A2 CPEB4 LENG8 DUS3L RAB2A NUCB2 SIN3B CGB5 ATP2B4 NECTIN4 ESRRG HOOK1 PRR9 AMHR2 TRPM6 PAPOLA FIGN FYN VIRMA ZNF701 CPM CLEC1A SH3BP5 FARP1 MAP3K8 LLGL1 S100A13 KLF4 CUTA C2orf72 RILPL2 NFE2L3 C6orf132 STAG3 S100A16 GRB10 ZC3HAV1 PALM2AKAP2 SEMA7A SHLD2 EIF2AK4 CDR2L AXIN1 SERINC3 ARFIP1 ANTXR2 NCAPD2 CDC42SE1 SFSWAP KAT5 LMAN2 ZDHHC13 LAMTOR2 CGB7 NDUFAF8 DUSP8 UBE2H SMURF1 TRPV2 PPARD LAP3 VEGFA METRNL SELENOP E2F8 ZNF292 UBALD2 DSC2 RTN2 TUBA1B PLPP3 KRR1 ERVV-2 TAGLN2 PRKDC ANXA8 EHD1 FOSB ARID3A P2RY14 PSMC6 SLC43A2 CEBPA PHKG2 RPL12 DDX59 TMEM14A UBL3 TOR1AIP2 DLGAP4 DLX5 NFKB2 GADD45G JAM3 MED12L ARL8B CAMKK2 IMPA1 CEP20 ZNF222 HOPX LYN RPL26L1 TEAD3 SEC61A1 GPANK1 IFNAR1 RFK CLIC3 MIER1 PLS1 NUP107 PCMTD1 MGAT4A DNAJC6 DNMBP SFN SOCS6 FBXO11 IRX4 PHLDA2 GTF2H2 FXYD4 GPR32 NAXE MAFK PKIA PPP1CB GTF2H2C EIF4G2 ITCH VASP RIN3 MGAT2 PGRMC2 RSRP1 ZNF277 SLC13A4 SMAD1 CLMP PWWP2A KIAA1217 NPB UBE2D3 DDIT3 TINAGL1 ANKRD23 MACIR YTHDF2 TTN RNF6 CPZ WNT7A TAF4B ITGA6 FAM131A PMS1 YY1AP1 LGR4 HS3ST3B1 MYO6 TFEB MBOAT1 VCP DLX3 ITFG1 HSPB8 ERVFRD-1 BICD1 MRGPRX1 RYBP SLC68A1 CGB8 PRKCH FYB1 GLDN FAM53C SPATA13 FOXRED2 MIDN ELMO1 STT3B GLRX5 VPS11 COTL1 AURKB TMA7 OCLN RPL35 TENM3 KRT23 CCNE1 SLC30A1 TBC1D32 KHK MUC15 ADGRL3 NF2 FZR1 KIF21A PROM1 ZC2HC1C RPS6KA1 TOLLIP RAPGEF1 EPB41L1 ERRFI1 ABTB2 STXBP1 HTRA4 NOP56 B4GALT1 MICALL1 SLC2A1 STX12 RRAGC DIS3L CDKN1C ZNF451 SERINC5 ZNF254 TOX4 SPIRE2 CS GRHL3 FGD4 WDR62 SERPINB9 NDUFB6 EIF2B2 AGRN PGC TINCR GOLGA8B HOMEZ ZNF697 RHPN2 UACA FAM107B PGAP1 DYSF PDLIM1 RAP1B CCR7 UBN2 ERVW-1 ZNF600 CYP19A1 TLE5 PLEKHF1 IFITM1 SLC7A2 RNASEH2C ERBB3 TANC2 PLXND1 SGK1 MYH9 TSPAN9 EPHB4 MLLT3 MED13 ZFP64 FGFR3 ALAS1 GATD3 EIF2AK1 CGA SLCO4A1 PNPT1 FGD6 NAV1 ZCCHC8 DDX6 TUBB3 PPFIA1 LLGL2 RBM15 PLEKHF2 H2AC1 KATNBL1 PRSS23 NCOA4 YPEL5 CSNK1A1 PDPK1 ZNF888 C10orf95 GRHL1 IQANK1 OVOL1 ID2 QSOX1 EMC7 DNMT3A TFAP2C ZNF750 AK6 NRP1 HSPB1 IGFBP2 ARHGAP35 PHKB ST8SIA4 TCF7L1 ZBTB5 STK40 GTF2B FAM177A1 PLIN2 EAF1 BUB1B NHSL1 WRN FANCE BNIP2 FAM89A TMCC3 IL1R1 ADM2 ADM CFL2 FNIP1 CWC27 ZNF362 NEFH FOXO6 NISCH SLC20A2 MYBL2 CCT7 SLC40A1 GRK3 DLGAP2 TBC1D10A AGTPBP1 UBR5 ASB7 SP6 ZDHHC5 RNF103-CHMP3 G2E3 PHLDB3 MDN1 S1PR2 CBLB SEC23A KIF13B GOLPH3L ACTG1 FBXO46 EMP2 GNA12 USP42 PID1 HERC5 SPATS2 MDFI PITPNB CEP170B TMEM171 C21orf91 DUSP5 PICALM KYNU PGF GSE1 WIPI1 HMG20A PIK3C2A MXD1 AP5B1 ZNF706 TULP1 DEGS1 MGAT1 KIF2A ZNF844 DOCK4 CD164 DUSP23 AFF4 CDYL KIF13A LYPD3 SGPP1 GABPA PRXL2A HPF1 MAP7 S100A10 MAFF CYP2C18 TIPARP DNAJC3 RGMA NR2F2 CAV1 APOA2 TMEM154 RNF138 SHTN1 TALDO1 PIWIL3 B3GNT5 CLIP1 ARHGAP29 ATG9B FABP3 FHDC1 RFC4 SH2D4A TMEM33 PELO MYO10 PLEKHA1 KPNA3 DDX10 GOLGA7 MOCS1 SMAD4 SOX13 ZNF302 OSBPL6 SDC1 SLC7A6 SMARCA2 FRMD4A
Column: supp_gr.276665.122_Supplemental_Table_S2.xls-C_Polar_vs_C_Mural_DEG_tsv-DEGs_between_control_mural_and_polar_cells_using_the_MAST_test
Caption: Supplemental Material

Genes (10): C9 C3 C6 C4A USE1 C5 C2 UBA7 CENPX C7
Column: supp_gr.276665.122_Supplemental_Table_S1.xls-BS_QC_tsv-Unnamed_7
Caption: Supplemental Material

Genes (14): C5 C3 C9 ACKR2 DIO2 MAB21L3 C6 UBA7 C2 C7 C4A USE1 DIO3 CENPX
Column: supp_gr.276665.122_Supplemental_Table_S1.xls-mRNA_QC_tsv-Unnamed_1
Caption: Supplemental Material

Genes (7): CENPX C7 USE1 UBA7 C2 C3 C9
Column: supp_gr.276665.122_Supplemental_Table_S1.xls-smallRNA_QC_tsv-Unnamed_7
Caption: Supplemental Material

Genes (837): HSD17B12 PCDH15 RYR2 NCAM1 NR3C2 ROR1 ZNF10 CCDC197 KLKB1 ONECUT3 TDRD10 ICMT LTBP1 RBFOX3 SACK1C CDCA7L CYBC1 S1PR3 GABRB2 DRC3 INTS5 MMP15 BICC1 PROM2 RTN4RL2 CPXM2 COL14A1 SYNDIG1L VASH2 ZBTB7C IL17REL TNFSF15 TBX19 MYLK3 INCA1 LRIG1 ZNF541 TMCO5A CA4 GLDC ZNF718 KCNT1 ALOX12 PCNX3 GJD3 JADE2 MEIS3 SLC8A3 RADIL MROH9 HOMER1 RTL1 TCF4 LIN28A CHST13 CC2D2A TNFRSF8 EPHA1 IFT88 PTPRU METAP1D DNAH1 COL2A1 NUGGC EFHC1 ZNF148 MYOM1 SYN3 FOLR3 NPR1 ASIC3 SPATA22 PRR19 ZMYM2 RPS6KL1 CCDC191 PYY GLT1D1 OBSCN NAA16 CYP3A5 FGD5 CACNA1D MED24 FRYL KCNK9 SERPINF2 FILIP1 POU5F1B SEC14L5 PIGZ B3GAT1 DTNA ADAMTS13 GBE1 PITPNM3 TNFRSF1A CHL1 CDKL3 SLCO1C1 NRIP3 ARFGEF2 OTOGL ELAC2 PTH1R TRPM3 KCNH3 CHD1L TRPM5 CELF4 DHTKD1 HLA-F UBASH3B CA11 USP36 BSN DZANK1 ZBTB8B KCNN2 ABCA1 SAMD14 CDK14 SLC25A12 ANKRD55 DCLK1 LRCH3 PLEKHA2 WDR87 MYPN THBS2 SLCO1A2 SYT14 CAMSAP1 REG1A ESR1 CNOT12 C1orf159 TMEM151B ZNF441 HRNR SLC16A10 IFT172 SCRN1 NFAM1 RBM4 MATK CYP27B1 B3GNT2 CLDN20 ALPK3 KLHL35 TEF KIRREL1 BEND4 GLIS1 SGSM1 PRDM14 H4C9 ARHGEF10L KCNH4 FBXO41 PLXNB2 VDR FOXK1 EMID1 PLXNA4 SIDT1 ADARB2 COL6A3 KRT40 ZDHHC11B MYBPC2 VWDE ZNF730 CPT1C BCL2 COPZ1 DLGAP3 PCED1B GRAMD1B IGFBPL1 MYO1G ZNF154 ARMC9 CACNA1A ELMOD1 AMH DNAAF9 HES2 PPP1R9B B4GALNT3 DNAJC16 GOLGA6L2 MYO7B ANO7 PYGB CDH4 DCHS2 RNF122 ENTPD4 GRK5 ATP8B4 THOC5 ASAP3 GASK1A ABLIM1 APC2 ABCC6 IFNGR2 NRG1 CYP2F1 HHEX NMI C2CD5 PNKP ZSCAN25 HMGXB4 CELSR2 ABCD4 HLA-B RAVER1 AFG1L PADI4 CARD10 ZNF669 CYB561 SPRED1 PRKCA SPTAN1 SMPD3 ETV6 NTNG1 PRMT8 SMCR8 SRGAP2 TPD52L2 NADSYN1 CCDC24 LRP5 ADGRA1 ATP1A2 KNG1 RAB3D BPIFC KIF1C BDH1 ZNF142 PRDM1 FLNB COL20A1 HCRTR1 AHNAK2 SP7 NCKAP5 MYO5C PLEKHG4 MUC6 PCDHA9 GGT1 SCN3B CMYA5 PRMT2IP HK2 ASTE1 CEL FSCN2 TBX1 OSBP2 FLT4 GCN1 FGFR3 SYTL1 ABCC2 TIAM1 TTYH3 USP6 SALL2 NAT16 DCTN1 ZNF527 ITGA2 CACNA1I SAMD4A BEGAIN ULK2 CGNL1 MEGF10 RND2 MMS19 CRX MAPK8IP2 CORO2B DLEC1 NTRK1 TNXB DOCK3 PALD1 MPP2 TEK NOP9 CYP2D6 RNF144A ESYT3 DRC1 HHAT CCDC136 ATP8B2 CHRNB2 TBC1D10C MYLK2 CELF1 RRP9 WDR81 FGF2 RNF166 TCAF2 C4orf50 COL16A1 RAD51D PTCD3 FBXO46 MIER2 SPDYE5 UCKL1 ADAMTSL2 ADAMTSL1 ADGRL1 TRIB1 RGS11 MYO15B PDE6A NFIX TBCD SPTB PLCB2 CHRNA10 SLC22A8 ADAMTS2 ANKMY1 MAN1B1 TANGO6 SMARCD1 FAM186A ADPRHL1 MUC12 ZNF263 NLRC5 OPLAH DOCK5 ATP1A3 CRLF1 RAPSN PDE3A PPP1R16B PBX2 COL6A1 PDE4A ARHGAP1 SAMD11 FBLN2 B4GALT6 BRME1 CYP2E1 KIAA0232 ABCG4 UMODL1 SLC25A4 PLAUR RAP1GAP2 TLE2 NOTCH2 NDST3 ULK3 SLC6A6 ABCC9 MED31 ZNF276 INSR INPP5D STARD9 NOL4L CELSR3 VWA5B1 VSTM4 TMPRSS9 SCN3A CFAP251 MTRFR ASCC1 SNX32 MYH7B ALK CCDC82 SLC12A5 ZNF121 STK36 SCN8A FAM161A EPHB2 PSD2 PRKN TMED1 CCDC17 MOB1A RAPGEF3 ARMC5 TAPBPL RETREG3 MS4A7 MINDY2 CEACAM5 MCF2L ACP4 LRFN1 KMT2A CD33 LRRN1 C1orf216 FAM227A SH3TC1 CUL9 NUP210 MXRA8 CALB1 SHANK3 NAT14 SEMA5A MUC2 HLA-C FMN1 PDE1C GRIP1 CNP C7 NECAP2 SUSD2 LILRA1 PYGM IFT38 PCSK5 GRIK3 CRMP1 MYB PRDM16 SZT2 CSTF2T ZKSCAN4 TTBK2 CDH24 RNF19A ANHX KCNB1 TLL2 CABP1 TNFRSF10B BEND5 ARHGEF4 CELF5 IL12RB1 MAN1C1 ADAMTS19 CACNA2D1 CCDC74A NCF2 SAXO4 PTAFR VPS13D ITPRIP ITGB7 ADRB1 TRIM22 RUBCNL MT1E CIITA RIOK2 TRAPPC9 PANK4 KANSL1 SLX4IP LRRC17 EVA1C CCER1 OSBPL5 TMEM229B FOXP1 GAS7 PLAGL2 HS3ST4 CASQ1 NEO1 KCNN3 NCS1 MT2A ESPN TRIM25 PIK3R4 ZNF671 KLF3 INTS2 CDH5 ADGRG6 HFE HECTD4 CCNJL GRM7 RUSF1 ALOX15 GFRA2 DNMT3A ST8SIA5 DST KIF21B PKD2 DRAXIN FGFR1 SEMA4G RNF182 SCUBE2 NPTXR MIMS2 NHSL1 RNF207 UBFD1 F2RL1 CCDC33 GCSAM PTPRN2 CNTN4 CAMKV DUOX2 WDFY4 FSD2 ADAM33 ZC3H11A ALDH1L1 CACNA1H AREL1 HTR2A CDHR2 TG NEUROD1 MPC2 SVOP SULF2 GUCY2D EN1 CORO1B SLC37A1 SMIM5 TFAP2B FAM234A MYLK4 SLA2 TOR4A MCAM PANO1 HIP1R LBP SLC5A9 VWA7 GPER1 ERG GALM BNC2 ADAR CCNL2 RAD50 UNC45B LCA5 KLHDC7B WHRN DISC1 MICB SUGP2 SLC12A6 SEMA3D OLAH PLOD3 NRAS XRN1 CTIF EXOC3L4 MUC16 CCDC28B LZTS1 GPRIN2 EPB41 NEFL ZNF524 KIAA1614 ZNF607 CDHR3 KIAA1671 CCNA2 PRKCQ ERBB2 SEMA3G CCDC62 KRT85 CAPN13 DCAF1 SPOCD1 CCDC90B KMT2D ACTN3 CPSF1 PROX1 LILRA4 SERTAD3 DRC7 IRS2 HLA-A TEPSIN HHLA1 ZNF202 VWA5B2 FMN2 ZFP90 ZNF417 ZEB2 LSM14B PRICKLE1 ZNF18 TRPS1 FHIP1A CDK5RAP3 APOBEC3F CALN1 ASPHD2 ZNF578 TAF1C ENG IL12RB2 CXCL14 GREB1 IFITM10 FLYWCH1 NUDT8 GRID1 SLC25A23 MORC2 PTPRM LOXL2 TMEM141 STX16 CELF2 ECE1 ABCB10 RIN2 EPHA10 VPS13B TRAPPC12 SPHK1 MEGF6 ABCB5 HEY2 HEMK1 NUDCD3 SETD5 LILRB1 CRHR1 CKMT1B SDK1 FBXL17 ZNF460 MAMSTR UBAP2 BICRA IQCN TMPPE EGR2 FRY PMEPA1 C1orf226 FKBP5 MELTF TSPOAP1 ZFTRAF1 GGT5 ARHGAP9 PIK3AP1 RGL4 YY1 NIBAN3 VILL ARAP3 CCDC63 FAM124A CNTNAP1 PTPRZ1 VTI1B ZNF490 ACOX2 SPATA21 GALNT18 KIF5C BAIAP3 RAD9A SBK1 TMEM50B PLK5 RIMS4 DCHS1 CHRNB4 CASZ1 SIRPD STYX CACUL1 SYT5 TMEM132B EPN2 CYB5R5 ZNF764 AGTRAP ZNF710 LTBP2 ARK2C GRM6 FAN1 SMG8 TMC4 DGKQ OTOG PLXNB1 FGF4 PSD3 TCF7 ATG16L2 STK10 PKD2L2 SH2D7 ACOT11 ZNF793 TBC1D16 MASP1 NEURL2 PARP14 CAPN5 UROC1 HELQ NTAN1 ITGB2 CDH23 AGFG2 MPG APOBEC3B OGFOD1 TCN2 NOD1 CFAP65 CBX3 CACNA2D2 ZBTB20 CLDN18 LRRK1 SIPA1L1 TNFSF13B TEC OGDH PLA2G4F PDZD2 BAG4 URM1 SHBG TGM3 TRAIP TNNT2 MUC5AC COL11A2 SEC14L6 USP13 NR3C1 EFR3B PLCD1 KLF12 AIPL1 PTPN23 SUGP1 TCTN1 RNF215 DMBX1 PARP12 B3GNT9 ADAM11 MYH14 COL5A3 KCNG3 DLX4 PDE2A PTGIS ADCY7 PMM1 GRID2 SLC35F1 ZNF445 DSG1 FAM20A ZNF652 RNF157 SCN4A MYBPHL PACS2 PHF2 SACS CDK18 SCNN1D NOS1AP MAPRE2 ITLN2 HLA-DMA RPS6KA2 INPP5B NKPD1 RBPMS2 NEMP1 CD300LF GUCA1B ANTXR1 ZBTB42 COL5A1 ADGRD1 S1PR5 RSF1 LAMA5 CACNB3 SLC6A7 INTS9 NAT10 APBB1 MYO18B CBX6 CABP7 DDAH1 RCOR2 C1QTNF1 AMPH ZNF616
Column: supp_gr.276665.122_Supplemental_Table_S3.xls-T_epi_vs_C_epi_Down-Down-regulated_DEG_between_control_and_glucocorticoid_treated_embryos_in_Epiblast
Caption: Supplemental Material

Paper: PMC9528977 (part 1 of 3)
